Gene lists read by software from the paper's tables and supplementary files (Rummagene). Names were converted to human gene symbols, whatever the organism studied; row order is not kept.

Genes (20): ALKBH5, FMR1, FTO, HNRNPA2B1, HNRNPC, IGFBP2, IGFBP3, LRPPRC, METTL16, METTL3, RBM15, RBM15B, VIRMA, WTAP, YTHDC1, YTHDC2, YTHDF1, YTHDF2, YTHDF3, ZC3H13
Column: pone.0264384.s003.docx-0-ID
Caption: LRPPRC, IGFBP3, METTL3, RBM15, VIRMA, YTHDC1, YTHDC2, YTHDF1, YTHDF2 had a high prognostic value (**S1 Table**)  Prognostic analysis of m6A regulators using a univariate Cox regression model.(DOCX)  Click here for additional data file

Genes (38): ACADSB, ANKRD44, ARHGEF3, C1orf116, CAPN13, CD300LF, CNGA3, COL6A2, COL7A1, DIAPH1, FKBP9, GFPT2, HOXD8, IGFBP3, KRT17, KRT80, MAP3K3, MARVELD1, MNDA, NLRC4, P2RY12, PLEKHM1, PRKCA, PRRX2, PTGES, RASGRP4, RGS18, SAMD9, SPN, TLR2, TMEM158, TMEM45A, TMEM59L, TNFRSF19, TPM2, TSPAN11, TWIST1, ZNF700
Column: pone.0264384.s005.docx-0-ID
Caption: survival for the m6A cluster (Fig 8A). According to the expression of core genes (**S3 Table**)  Prognostic analysis of Intersecting genes using a univariate Cox regression model.(DOCX)  Click here for additional data file

Paper: PMC8865675
